Paper: PMC4539922
Source: Rummagene, which extracts columns of genes from supplementary tables. Genes are given as human symbols even where the study used another organism, and not in the table's order.

Column: 12943_2015_422_MOESM2_ESM.xlsx-alt-splice-FDR0_05-Gene_Symbol
Genes (785): MTG2, SPINT1, LUC7L3, GSN, USP11, TSC22D1, WASHC4, PARPBP, ACACA, SPP1, EMSY, ZUP1, ZCCHC8, RBM33, LMO3, NECTIN3, ASPM, TNFRSF10B, BPTF, TRIP11, NEK1, SPEF2, CABCOCO1, RNF41, PHKG2, NKAP, PBDC1, CCDC125, PSME4, BCORL1, HNRNPLL, CLCN6, FAM120C, NECTIN2, NELL1, LRPPRC, HNRNPUL1, MCUB, XRCC5, KXD1, UNC45A, SLC9A5, FYTTD1, SLC29A1, ANKHD1-EIF4EBP3, CHD2, FZD10, ALKBH6, PFKFB2, NEU1, SLC15A2, BCL9, DCAF1, SNCA, MAP3K12, ADK, RANBP3, WIPI2, ATP2A2, NGEF, MORF4L2, MORN2, OSBPL9, SHOC2, TMEM38A, EPS15, ANO3, RGS3, ANKRD26, TPM1, BRD9, MFGE8, LAMTOR5, MAPKAPK2, PPP4R3B, PPRC1, ANGPT1, DYNC2LI1, PCF11, ST7, TAB3, LRATD2, BTN2A2, MVK, NXPE3, PCDHGC3, TRAPPC8, NMRK2, CMTM4, EYA2, MAST2, MR1, PCNX1, POLQ, RWDD2B, FBXO33, RPRD1A, NF2, OR11H4, ST3GAL5, PRKAR1A, SSH1, SERPINB3, KCTD20, TBC1D31, SBNO1, TFRC, CLTB, REEP5, DHX30, DCDC2, FBXO22, ZNF776, PLEKHA1, H2AC6, ASRGL1, SKA3, EML4, DDX1, CNOT1, ZER1, PRSS27, NEDD1, CPEB3, METTL17, UBOX5, CACUL1, MAMDC2, MON2, ZFAND5, CLN6, P3H1, SLC6A9, FAM133A, HPS5, SNAP23, SRPK2, SRCAP, VPS52, CDCA7, CLEC4D, DHX38, PAIP2, MINK1, COL4A6, DCAF8, SLC12A4, ATP6V1G2, ZNF793, EPYC, ARMCX6, ZSCAN9, LAS1L, STAG2, ZCCHC14, ABHD13, DDX42, PRR14, TOM1L1, SKIDA1, LAMP2, DLG4, MMP24, DGKE, TTC13, PKN2, VAPA, JMJD1C, TNFRSF21, ZFHX4, PPIL2, GAL3ST1, REV3L, MOSPD1, C5orf15, TPM2, ADCY10, CSAD, GIGYF2, TTLL3, NUP98, IARS1, MBNL2, XPO1, EWSR1, PEX19, CD55, HAND2, MED6, PRKDC, ABI1, POLR1D, DMD, OSBPL2, GATAD2B, NUMB, MAP4, DNAJC14, NRDC, MYO5A, SFT2D3, CLYBL, CD8A, MTFR1L, RSRC2, NCSTN, TM2D1, TSPYL4, ATOSB, TSPAN6, SHTN1, UBE4B, PARP1, SEPHS1, POSTN, ZFYVE26, DDX55, TRPC1, STK39, STK40, MPPE1, GANC, STAG1, SASH1, COMMD8, COLGALT2, URI1, UBE2H, ERN1, MPP4, GRAMD1B, BAZ1A, AP3B1, PDE6D, CDK15, IPO5, DENND4A, PSMA1, PLCB3, SYNE4, WNK1, EPB41L2, YTHDC2, NPM1, BLZF1, GEN1, P4HA1, NR1D2, ATP6AP1, C11orf65, BHLHE22, PHC3, PLB1, MRPL33, HSPA14, VPS16, HSPA13, PCDH15, NCOA5, CPEB4, SUPT20H, MFF, ZNF318, TOP2B, FADS1, TMC1, LRRIQ3, RHOT2, GRHPR, NCOA6, PDE1A, MED14, SIPA1, LRRFIP2, PRDM15, MOK, STK33, OPA1, NCOA3, RUVBL1, SIX5, ATP10D, TNRC6A, IK, RCOR3, PIGO, APPL2, CCDC88A, MAP4K4, SLC17A3, LRSAM1, PCIF1, AFG2B, SMCR8, SOHLH2, STRADA, TJP1, MIB1, CUL5, ADAMTS6, AVIL, GFM2, CFH, CACNA2D1, GJA1, TMEFF1, SP4, PTK2B, SYNJ1, GTF2A1L, MKNK2, FCHSD1, RBPMS, ITGA1, MAEA, YIPF3, CLTRN, CCDC80, CHD4, FRAS1, TRAK1, ZDHHC15, LAMP1, NBEA, TRIM13, TNFRSF12A, CPT1C, ABRAXAS1, ARMC8, CNPY4, RBCK1, CALD1, SETX, RAVER2, GET3, TINF2, KCNAB3, SPG21, SLC44A1, RANGRF, DENND2C, COL7A1, LRRFIP1, HK1, PHGDH, ZNHIT1, DCAF7, ZNF580, PANK3, TRAK2, SIDT2, EGFL8, SPTBN1, C14orf39, MDM2, ATG13, FANCI, SZT2, DNAJC8, PSMD3, CLTC, ATP8B2, CREBBP, DOCK1, USP54, ENC1, PRRC2B, GGA1, MFAP2, COG5, WDR72, SLC25A3, HDAC6, SLC44A5, BIRC6, COASY, KCNS3, SDC3, KPNB1, ITPR2, PDS5A, ELAVL1, TIMM50, WDR7, CCNK, GTF3C3, GGNBP2, HNRNPH3, EPRS1, SEC62, SVIL, TBC1D15, ANK3, MTHFD1L, ATP1B1, TYRP1, BPIFC, ANXA7, XRCC2, POFUT2, RAB22A, UBXN4, ATP5F1A, BCL2L13, SPTAN1, NUP214, SERPINB5, PDE6B, SUPV3L1, SNX13, PRORP, HIRA, WIPI1, GANAB, YME1L1, KCNN3, NSDHL, RPAP2, PFN2, ACO2, CXCL10, SHROOM3, RHOBTB1, ATP6AP2, FKBP5, RECK, PUM2, PHLDB1, RIOK3, TECPR1, PLAC1, TEP1, RAPGEFL1, CST3, PPP2R3C, DDX31, C1R, NF1, COPB2, ZNF672, CCNT2, PPARD, SIRT5, MPZL1, SKIC2, ZCCHC2, POLI, NUMBL, DNAJA1, PIK3C2G, ACIN1, GTF3C2, AFF4, SERPINB6, PDGFRA, METAP1D, LRRC23, DENND5B, SIRPB1, SRI, SEC61A1, TMEM144, ACTN4, SCD, ANK2, SLC30A6, PBX1, CDC42BPA, PIKFYVE, ZBTB2, PLEKHO2, MTHFR, ANXA5, MMP10, TAOK1, PKP4, ARL8A, KLHL13, UGGT2, NEO1, SREBF2, ZDHHC7, ZFHX3, SMC6, UQCR11, PSAP, TDRD3, FKTN, ZSCAN12, CLU, TRIM5, MAN1A2, APLP2, ESF1, ACOX3, SOCS2, RCC1, SEC31A, PREPL, GGT7, LRBA, ETV5, CSDE1, DDR2, ARHGAP12, ILF3, NIN, RPL15, SERINC2, METAP1, R3HDM1, ODF2, AIRIM, UBE2D3, RSF1, SERPINF1, CYBC1, STAMBP, EPCAM, EIF4G3, HRC, ZYX, SLC26A6, NDUFB10, CNTNAP5, EP300, PRDM10, EPB41L1, PGAM2, EPB41L5, FER, ZMYM2, SLC30A5, PTGES3L-AARSD1, THOC5, NUDT21, NPEPPS, ZC3H13, YARS1, CABLES1, ENTREP3, KPNA1, PHF20L1, CTSC, KCNT2, C1orf54, CPT2, SLC39A9, ESYT1, UBA3, WDR59, MECP2, IQGAP1, NEK4, MMAB, DST, TARBP1, NT5DC3, TMT1B, JAM2, AMN1, CYP4V2, UBE2D1, SYNE3, TGIF1, UBE2G1, ACTA2, ZNF596, TYW3, PROSER1, NUP210, VPS41, ERI3, SNRNP70, PDCD6IP, AHI1, SLC7A5, IDH3A, DCLK1, TAOK2, PKHD1, MIPEP, GLG1, KLHL8, PRMT9, FBXO21, MAB21L1, PZP, ARHGEF12, SMARCAD1, MIA2, FPGT, PRRC2C, CDC42EP3, WNT2B, PAN2, FANCA, SLFN5, RANBP17, SCYL3, KMT2A, RNF216, ZMPSTE24, RIOX2, CDKL3, ASAP2, ATXN2, SWSAP1, QKI, SNX27, WSB2, SIAE, RNF6, ANKRD11, WDFY1, GNL3L, SLC9A6, MYO3B, C9orf72, RAB14, DNAAF10, PDLIM5, MACF1, AXDND1, SYCP2, CPSF6, CLIP1, PDE8A, CREB5, ADGRG6, NPLOC4, ZC3H14, TBC1D8B, TENT2, SMARCA1, ALAS1, RMC1, MAN2C1, BACE2, TCAIM, MLLT10, CDK16, DYRK1B, ANKRD13C, DPY19L4, FBN2, ERAP1, CUX1, CPSF3, PTCD2, PRKG1, TP53INP2, TRAPPC9, FAM222B, TOR1AIP1, TTC17, PEDS1-UBE2V1, PLSCR1, AAAS, WWC3, TRPM3, GOLGA5, SPAG16, AGER, ZNF584, CERS2, EIF2B2, TNKS2, ANG, PPP2R5C, OXER1, PALMD, SENP1, CREM, ETV1, MADD, CACNA1C, NEIL3, CAPRIN2, COQ8A, ING4, PKM, GGPS1, PRKCA, NNMT, CCDC7, LAT, PIGX, PPP1R9B, REM2, BEST1, SLC25A20, NEDD4L, ITM2B, DHCR7, CTNND1, PANK1, OVGP1, EDNRA, LCOR, MPI, SLC38A2, ZMYM6, PSMA4, PI4KB, GYG2, ODC1, ALG9, TADA3, SLC11A2, HMGCL, KDELR2, IFNAR1, CCPG1, OTUD5, TMEM184C, CSTF3, TTLL6, ASH1L, ABCB7, CACNB1, CUBN, SALL4, LIPA, BORCS8-MEF2B, LRTOMT, DZIP1, PIP4K2B, CDV3, BMAL1, PSMD1, ADAMTS20, ADAM32, RGS12, PTGFRN, MKLN1, CCAR1, POR, UBR4, GUCD1, MBD5, GORASP1, SQLE, TSC22D2, DDX39A, ASPH, VIRMA, RBMS3, GART, OSBP2, RPS6KA3, HMBOX1, CTSB, SH3BGRL, ELP1, CELSR2, MCRIP1, INTS6L, CBX5, COL25A1, RABL6, TRA2B, INPP4B, CAT, RAD9A, ESCO1, ACSS2, MBTD1, PPP1R10, NAPB, SS18, LRIF1, IDI1, AXIN2, ZNF623, MYEF2, HDAC9, PPP6R2, BTAF1, TAOK3, CAPZB, SLC39A7, HERPUD2, SPTY2D1, CNOT2

Column: 12943_2015_422_MOESM1_ESM.xlsx-expreesion_2fold-p0_05_D_vs_ND-Gene_Symbol
Genes (653): B3GAT2, SKA3, ODAD4, AMN1, F2R, MLIP, RPL36, RPRD2, F11R, CHPF2, ZFYVE1, CAPRIN2, CDO1, PPP1R14C, ZNF566, CAB39L, PPP1R12B, HABP4, SH2D4A, FAM151B, ETFDH, MKNK2, BRINP3, ZNF695, HOXB13, AP2M1, ID3, GTPBP8, NAP1L3, GPR107, RIMOC1, RMND1, CXCL11, TP53, IPO5, TM6SF2, IK, DHDDS, HNRNPLL, DKK3, NCK2, MAPK6, ZNF138, SYT14, HERPUD2, SLC2A12, NAPA, ATP7A, C1S, RPS6KA3, TUT7, PCBD2, TRIM25, DHX35, SLC9A6, SLC25A12, CALCRL, CNTLN, SLC17A5, KLHL2, EVI5, TUBG2, CTSA, LIN28B, WSB1, PSTPIP2, CPEB4, CRADD, ETV1, SLC7A11, EBP, WSB2, FN3KRP, BAZ2B, PGAP4, CLYBL, CDC42EP3, AUNIP, ERN1, BBS4, NEK4, RBMS3, CCDC77, PPIP5K2, CD8A, EPHA5, LONP2, SEC24C, UROD, HEXIM2, TUBB, SREBF2, RIOX2, TTC13, FERMT2, TADA3, ASXL2, SNUPN, NKTR, ZNF706, EEF1AKMT3, MINDY2, ADAMTS6, GTF2B, STRADA, YJU2B, RPE, AP1S1, PLAC1, TSC1, PPP1R3C, DGKE, RPL31, NBR1, ZNF236, SH3RF2, STX8, TXN2, MSMO1, FERMT1, PLA2G6, JUNB, KLF10, ZNF184, IFIT1, GOLGA5, CMTM4, RTKN2, CDC25A, NSMCE1, ITPR2, VASP, SFXN3, EPHA6, ODC1, COPB2, RAD54B, STC2, LSS, HARS1, ZNF573, ARL6IP5, JAM2, MKX, ACIN1, ACOX3, NUP107, KPNA5, RETREG3, MTMR4, ZFP30, TSPAN7, PRKG1, SLC16A13, HMGCR, ETV5, POR, LIG4, TRIM41, MVD, FMO4, IQCB1, PIK3R3, CYP4V2, MARVELD1, NPM1, PEX2, TIPRL, SLC25A26, CLCN4, ACOT2, ZFHX3, RMP64, ORC3, ZFHX4, PTGR3, PRAME, TIMM17A, E2F7, CCR10, BECN1, DENND4A, CACHD1, CDC42BPB, RAI14, ATP6V1E1, PHF1, PNPLA8, DNM1L, COL25A1, CLIP1, DHX40, PTP4A2, HS1BP3, RGS2, TRPM3, EPCAM, HNRNPH3, DYNC1LI2, XBP1, POLD2, LAMP1, AIMP2, MTMR3, HMGB3, CDKN2C, ZNF189, BET1, BAZ2A, RRP15, DLG4, ADORA2B, ERCC2, PRMT6, ZNF136, TOR1AIP1, TCF7L2, TMEFF1, FAM217B, NEIL3, WDR7, ADO, CSNK1G2, ACAT2, RASA4, ARL8A, NKAP, TXNIP, TAF13, CEP128, NBEAL1, SPRYD3, RAB11FIP2, ZNF84, INSIG1, CNPY4, GSN, C2CD5, C2orf42, VPS11, STAG2, CCNK, KMT2C, BAG3, MBNL3, SGTB, HOXC8, ATP6V0D1, RTL8C, MFSD11, H2BC15, DDX39A, KIF1B, SEPTIN7, B3GNT5, CCDC59, ALDOC, MMP24, ZBTB2, HSP90AA1, SPDL1, ID1, GNPNAT1, MAN1A2, SRRT, PPM1K, ANGEL1, AVIL, PPDPF, HMBOX1, CLU, ACOT9, SLAIN2, DRC8, SCML1, CREBRF, TNNC1, TMEM219, DNAJC27, SCYL3, FANCI, SUMO3, NUDCD1, PABIR1, GOLGA1, SKIDA1, COMT, SLC61A1, TDRD3, ZC3H7A, USP32, SMCR8, COG5, ZFAND5, DHX33, MRPL42, HLTF, ZNF571, KIF5A, DCAF5, NF2, SQLE, RCBTB2, MVK, RPS15A, FADS2, SYNJ1, PPP2R3C, KAT2B, PEX12, PUS7, ZNF25, FKTN, PBX2, RCBTB1, PHTF1, ZDHHC4, NUMBL, ACP6, SENP7, B2M, DTX3L, H1-0, DAAM1, CCDC125, MTURN, SH3BGRL3, ITGA1, SNX2, SRF, RHOC, TSPYL2, PNMA2, KPNA1, ANXA9, EIF4ENIF1, SNAPIN, SLC41A2, ZC3H8, PIGM, RANBP10, SLC35D2, CDADC1, PI4KB, SEMA3D, MTFR1L, TMSB15A, BRIP1, SMCHD1, FIS1, ACADVL, ZFYVE26, MMAB, UBR1, KLC4, ABCB7, LGALS1, SMU1, TEX15, DRG2, UHMK1, C9orf72, QTRT2, DHCR7, EIF2B2, VPS18, KCNN3, DCAF16, POLA1, ZC3HAV1L, THNSL1, FDPS, ACTR6, C1orf54, LRATD2, IDI1, NSDHL, SDHAF2, INO80D, MIPEP, STK40, PLSCR1, ADAM32, MBOAT1, ANKRD45, ZFP36L1, NRSN2, RDH11, RRP36, MBIP, CNRIP1, VPS45, SLC9B2, EFHC1, RABIF, TAS2R31, SLC6A9, H1-6, HDAC9, SLC16A6, LPAR3, FAM222B, SLC16A9, CENPM, DCAF8, SLC25A33, ERCC1, ERG28, ASAP2, AMBRA1, OGFOD1, DENND1B, LMNA, H3C6, CARMIL1, TYRP1, SIL1, FAM133A, CCDC80, WBP1L, TRAPPC8, DNAJC8, ARHGAP21, ENC1, C4orf33, BRCA1, CLCN6, NHLRC2, NIPSNAP1, NNT, CTSB, RPL37A, HMGCS1, LAPTM4B, CHRNA5, SAMM50, TBCCD1, TMSB10, ACSL4, AGPAT4, COPE, MTHFR, ZNF26, DRC4, SERTAD1, ITGA6, FUNDC1, POSTN, CLN6, CEP120, PPP6R2, RAB27A, HMGA2, DPAGT1, SLC26A6, PIGX, RHBDD2, PHC1, MPP4, SAR1B, PANK3, NELL2, MED4, PIK3CB, STAT2, KCNT2, ANXA7, BMAL2, TAOK2, RAD51, CSNK1G1, SBNO1, RLIM, SCNM1, IFT22, ZNF627, DENND5B, CETN2, MR1, SERINC5, PHF8, MCOLN2, IFT46, MPI, GYG2, PDCD4, HGF, MPC2, ANXA6, ZNF610, CDC42, TBC1D31, PIGO, DHX38, RBM22, RAB39B, ZNF580, NPC1, BCL2, KXD1, ATP2B1, ZNF691, UBE3B, DNAJB11, PGAP2, WDR53, SLC44A5, FANCA, ZNF326, TFE3, DYNC2I1, LAS1L, CDCA7, CEP112, MMS22L, ZER1, MFGE8, METAP1D, ZCCHC8, CENATAC, TCTN1, EPB41, DDIT4, PARPBP, PHLDB1, MYC, PIP4K2B, TMEM115, SYF2, PCLO, AGER, TP53INP2, CORO1B, LAMB1, SKAP1, USP16, CAP2, SNX10, NDRG3, DDX60, DNAJB1, HOXB7, C14orf39, SC5D, ARHGEF12, TSPAN13, ACLY, CA5B, PEDS1-UBE2V1, RNF149, TEP1, LCOR, SEC24A, SUOX, MRPS15, TMEM120A, CRCP, CD9, SPP1, BLMH, SLC27A2, TRAPPC1, SENP2, C1orf198, ACSS2, SMAD2, CUBN, TCEAL9, FZD7, CAPZA1, EXOC6, NEDD1, MON1B, CYP51A1, SNRNP48, TAB3, C1R, ANKRD13C, CCDC144A, TRAF5, BICC1, TBC1D8B, SIRT2, CCSER2, KCNRG, IGFBP6, ZNF670, CTSV, ENAH, ADAMTS3, TRMT10A, NDUFB5, ZBTB37, LRRC49, ERAP1, RNASEH1, IQGAP1, BIVM-ERCC5, NCBP1, GSTM4, LCE2A, ATP6V1D, DNAJB4, HOXC9, PPP1R15B, ZNF420, GEN1, SIAE, CCDC18, EMC6, KDELR2, EDNRA, DCAF11, AMPH, RANBP17, ZNF234, DZIP1, FAM135A, UMPS, ERGIC2, XRCC2, HLA-DMA, TAF12, SNX25, AAK1, ALAS1, ZFP82, ACTR1A, MAGED1, BLM, ANAPC15, TPM2, HPS5, WRAP53, ZNF616, MCF2, COG6, GPC4, UBXN7, ORC6, PI4KA, DCLK1, ENO3, ABHD14B, WBP2, RP2, WDR17, DDIAS, APAF1, DIAPH3, CDC45, WIPI2, NCSTN
